Paper: PMC4738337 (part 3 of 3)
Gene lists read by software from the paper's tables and supplementary files (Rummagene). Names were converted to human gene symbols, whatever the organism studied; row order is not kept.

Column: ncomms10421-s4.xlsx-hIC3_versus_hEC-GSymbol
Caption: Supplementary Data 3Comparison between mIC and Mb (mIC vs Mb)
Genes (683): TNNT1, RGL1, TTYH3, CUL7, TMOD2, TCF7L1, RMI2, MT2A, COL6A2, JUP, SERPINE2, C3, NFYA, RTN2, KICS2, CENPW, TTYH1, WLS, WDHD1, SMTN, ASMTL, ARG2, GTSE1, MACROH2A2, SCRG1, EPDR1, DDR1, SPDL1, ZMAT3, ETV5, CLIC4, PALM3, CDCA8, CEP152, APOBEC3C, COTL1, CHST2, SACK1D, CX3CR1, CDC20, CDCA2, HMMR, HOXA4, ARHGAP5, TAMALIN, SYNM, TRAM1L1, EMP3, GPD1L, CNOT1, ZNF574, MTCL1, TUBB2B, ZNRF3, PCSK5, CEP78, ASPM, PLEKHA7, CAB39L, PKDCC, DDX60, TMT1A, LIMCH1, CHEK1, MRPS12, NOVA1, F3, TMEM97, RAB39B, FABP7, GJC1, NDRG4, CFAP68, SLC16A4, LYRM4, EZH2, NOB1, MTFR2, IGFBP4, PKIB, EML4, NDC80, AGPAT4, MCM5, NCAPD3, DEPDC7, NIBAN1, ANKRD13B, TAF4B, CNN3, CENPL, PLAU, SHROOM3, PIAS2, IFI27L2, ITGA6, NR1D2, HSF2, MAMLD1, TENT5A, TAF1, PRPH, MAP1B, ITGA7, LRRN3, IFNAR1, FBXO5, TET1, COX20, FBXL19, EPN1, RFX4, RAB31, ERCC6L, GSDME, CPE, ZNF35, GFAP, CKAP2L, KIFC1, IRS2, DLK1, BCL2L12, DPP7, ACSL1, AMFR, UBE2C, KIF2C, POU3F2, PLSCR4, POLD3, TNFRSF12A, CHPF, GABBR2, GALNT17, SETMAR, ARHGEF6, ZNF93, ORC1, ZNF57, TEP1, MUC1, CABYR, ZNF418, SEMA6A, FAM199X, ZDHHC14, CSRNP1, FGD1, SUPT16H, GINS3, ACYP2, RNF141, LY6E, CDC25C, LTBP4, KLF3, CLIP2, CHST3, KIF1A, EFR3B, OSTM1, MXD1, LAMA4, CENPN, MAP2, KAT2B, SLC9A8, CACNB3, SMPDL3A, WARS1, DET1, CDH2, PDGFRL, SOX9, PSPH, FCGBP, DNALI1, ZMYM3, MTARC1, HTRA1, CDH10, MSH6, FAT4, PLEKHB1, WRN, MAFB, LRRC37A3, CD248, CTPS1, PPP2R1A, OXNAD1, BUB1, AIG1, GBA2, NCAPG2, SKA1, RGCC, LARP6, ATAD2, POLE2, JAM2, TMEM214, VPS37B, BCKDHA, SLC66A1, PLCE1, AMIGO2, HNRNPCL1, CENPO, QPRT, LOX, CADM1, HAGHL, RPP25, PTPRK, TTC5, SYT11, FZD3, SLC35E2B, EXO1, GINS2, MTM1, MEGF8, BNC2, CDO1, EPHB4, PCOLCE, DICER1, HJURP, C11orf71, BRCA2, CLIP1, FMNL2, QSER1, PHLPP1, TSPAN5, SDC3, RAB29, MYO5A, REC8, HOXB3, RPUSD3, TECPR1, CHST7, MYO19, NLK, CCDC77, TROAP, RCC1, DDR2, ARNT2, CDCA3, SLC1A3, STARD13, MFAP2, SHC4, VGLL3, BRIP1, ITGAV, TUBGCP4, SMC2, SOCS6, CLN5, GAA, CREB3L1, ANKRD37, DOCK4, DTL, HOXC10, CYFIP2, FAM228B, FKBP1A, WARS2, CTDSPL2, PDSS1, COL6A1, TMEM170B, CCN1, SFRP1, NFATC4, NEK6, KIF5C, TRIP10, FAM219A, AQR, MARCHF2, FHL3, KDM5B, TPST1, POP1, SULT4A1, ZC2HC1A, C3orf62, LRIG1, PCDH9, ZNF256, SNORC, POLR3B, EFNA3, CCPG1, CENPH, ACSBG1, GINS1, IL3RA, RND3, DRC9, GPRC5B, MDK, TAF1A, TXNRD3, TLE5, DDIAS, TANC1, DIAPH3, TK1, CENPE, TMEM9B, CHAF1B, TUBB3, PALD1, MACF1, MANSC1, CDCA4, HMX1, G2E3, RFC5, HEATR5A, MAN2B2, ASF1B, SKP2, TMEM39A, APOE, XPNPEP3, ERBB4, CERS1, TMPO, BCL9L, PLXDC2, SNCAIP, ZNF467, FGFBP3, ABHD17C, SPRY2, SLC46A3, PLA2G15, RPL39L, CCND3, SLC25A25, TICRR, DUS3L, TOB2, NCEH1, ZFP64, FANCA, LRP4, SOX2, ZNF473, MLC1, ACP2, GPR137B, ME1, SLC29A1, PRKD1, MGST1, DNM3, MCM7, HOXB5, NCAPH, SMYD5, SSBP2, LAMP2, OLR1, SAMD1, RCAN1, DLGAP5, PIPOX, CNTLN, XAF1, FYN, ZWILCH, DHODH, ATAD5, PTN, A2M, ENPP4, MYO6, LRR1, SLC44A3, GINS4, TUBB2A, NAP1L3, ISYNA1, TEDC2, ABAT, SYT17, FANCD2, LOXL3, MMACHC, PRIM1, PELI1, SLC25A18, TACC3, C5orf34, CCNB2, TMEM158, PRIM2, ZNF33B, DRC4, HRH1, SLC25A26, GPR162, SLC7A5, KIAA0513, MCM2, PKMYT1, UNC80, FIRRM, TTI2, PDK1, PTPRZ1, GATM, ORC2, AOC3, CREB3L4, LRRC1, DYNLT3, DCUN1D1, PLSCR1, RNF182, HOXC5, EFCAB11, AFAP1, PARPBP, TMEM129, MEX3A, CTBS, NEFH, NUAK1, CCN2, THBS4, TAF5, TAMM41, BORA, EXOSC5, WWTR1, AIFM1, OLFML1, GPM6B, PODXL, SARS2, PTGR2, POLA2, TDRP, MKI67, RBFOX2, XPR1, C2CD4B, ZW10, CRISPLD1, SECISBP2L, PSPC1, TMEM17, RTN4IP1, DOK4, SMC5, IMPA2, ATL3, BUB1B, KANK1, SAAL1, MYO10, TLE2, UBE2T, CPEB4, PTGES2, PTPN4, HOXC9, RAVER2, NUDT21, GPR155, TRIM9, SYNE1, POLE, CDC42EP5, INTS7, GPM6A, PAM, TDP1, AUNIP, RNF126, ARHGAP31, RASSF2, RCL1, PPP3CA, SPC25, GLMN, ARHGEF10L, DMD, RNASEH2A, NEIL3, GART, NET1, DNMT3B, ATG4A, GLI1, CKB, THNSL1, TREM2, CENPU, CDH4, BICD1, CDT1, LHFPL6, KLF13, NLE1, OXTR, HIPK2, FBXL20, SERPINA3, ZBTB8A, CCDC150, KLHL21, TMEM200B, RAB12, CCDC142, ALOX5AP, AURKB, CD58, AASS, ADGRL4, CYP26A1, KIF22, ZNF883, POC1A, ITPRID2, KRAS, NLGN4X, KIF21A, CEP72, SERAC1, NCAPD2, FUS, EDNRB, LIMS1, CYP4V2, HYLS1, KMT5C, TAOK3, CPAP, SASS6, UQCC1, TRIM59, PEA15, NUP155, H2AJ, COL11A1, RIT1, CA12, KLHDC3, NME6, FCHO1, PLA2G4C, DRAM1, COA7, CASP8, CCNA2, ABCC3, DNAJB2, NPAS3, ADGRG1, MATK, S100A9, PAQR6, ZDHHC11, KNTC1, SS18, CRYL1, PRNP, SV2A, PDE7A, CHAF1A, CADM2, ABLIM1, EOGT, PEX12, NACC2, C21orf91, CASP1, CCR10, CCNB1, NICN1, PHF10, AGA, STON1, QKI, ACOX1, NDFIP1, THG1L, MEX3B, ROCK2, TCTN1, MSRA, MANBA, SPAG5, MCM10, ADM, SRI, CDC40, ATF2, ZFP69, MTA3, BLM, NHEJ1, MAN1C1, CXCL16, OAF, EFNA4, ARHGEF1, C4orf46, SCIN, ZSWIM6, MYBL2, VRK1, TMT1B, RFC4, CRABP2, ZNF586, CDKN1A, FIGNL1, S100B, ZNF134, IGSF11, ENO2, CPQ, ARMCX5-GPRASP2, NIPAL3, BCL6, GXYLT2, APH1B, ZNF286A, FAM107A, KIF4A, ZRANB3, LPCAT4, BAG2, TRIM28, FGF2, ATP1B2, SWSAP1, ATP1A1, PON2, TPX2, HOXB4, FGFR2, ITGA5, GTF3C4, SLC16A5, ALG3, NUDT1, SEMA6C, AGBL5, MRE11, DCLK2, TTK, CEP70, ELL2, PAG1, MIS18BP1, H4C5, NEK2, TEX30, ANOS1, CFAP263, SHTN1, SEMA3B, MAD2L1, PLCB3, CD9, DDAH1, KNSTRN, PRXL2A, RIN2
